Source: Rummagene, which extracts columns of genes from supplementary tables. Genes are given as human symbols even where the study used another organism, and not in the table's order.

Genes (135): ABCB1, ABCC1, ABCG2, ACHE, ADORA1, ADORA2A, ADORA3, ADRA2A, ADRA2C, AHR, AKR1A1, AKR1B1, AKR1B10, AKR1C1, AKR1C2, AKR1C3, AKR1C4, AKT1, ALDH2, ALK, ALOX12, ALOX15, ALOX5, APEX1, APP, ARG1, AURKB, AVPR2, AXL, BACE1, CA1, CA12, CA13, CA14, CA2, CA3, CA4, CA5A, CA6, CA7, CA9, CAMK2B, CD38, CDK1, CDK2, CDK6, COMT, CSNK2A1, CXCR1, CYP19A1, CYP1B1, DAPK1, DRD4, EGFR, ESR2, ESRRA, F10, F2, FLT3, GLO1, GPR35, GRK1, GRK2, GRK3, GRK4, GRK5, GRK6, GRK7, GSK3B, HSD17B1, HSD17B2, IGF1R, IKBKB, IL2, INSR, KCNA3, KDM4E, KDR, KISS1R, MAOA, MAPT, MCL1, MET, MMP12, MMP13, MMP2, MMP3, MMP9, MPG, MPO, MYLK, NEK2, NEK6, NMUR2, NOX4, NQO2, NUAK1, PARP1, PDE5A, PIK3CA, PIK3CG, PIK3R1, PIM1, PKN1, PLA2G1B, PLG, PLK1, PRKACA, PRKCA, PRKCB, PRKCD, PRKCE, PRKCG, PRKCH, PRKCZ, PTGS2, PTK2, PTPRS, PYGL, RPS6KA3, SLC22A12, SLC29A1, SQLE, SRC, SYK, TERT, TNF, TNKS, TNKS2, TOP1, TOP2A, TTR, TYR, VCP, XDH
Column: 41598_2024_61779_MOESM1_ESM.xlsx-Sheet1-Common_name

Genes (77): ABCB1, ABCC1, ABCG2, ACHE, ADORA1, ADORA2A, ADRA2A, AHR, AKR1A1, AKR1C2, AKR1C4, AKT1, ALDH2, ALOX12, ALOX15, ALOX5, APEX1, APP, ARG1, AVPR2, BACE1, CA2, CD38, CDK1, COMT, CSNK2A1, CXCR1, CYP19A1, DAPK1, DRD4, EGFR, ESR2, ESRRA, F2, GLO1, GRK2, GRK5, GSK3B, HSD17B1, IGF1R, IKBKB, IL2, INSR, KDR, MAOA, MAPT, MCL1, MET, MMP13, MMP2, MMP3, MMP9, MPG, MPO, NQO2, PARP1, PDE5A, PIK3CA, PIK3CG, PIK3R1, PLA2G1B, PLG, PLK1, PRKACA, PRKCA, PRKCB, PRKCD, PRKCE, PTGS2, SLC29A1, SQLE, SYK, TERT, TNF, TTR, TYR, VCP
Column: 41598_2024_61779_MOESM2_ESM.xlsx-Sheet1-NOX4

Genes (71): ABCB1, ABCC1, ABCG2, ACHE, ADORA1, ADORA2A, ADRA2A, AHR, AKR1A1, AKR1C2, AKR1C4, AKT1, ALDH2, ALOX12, ALOX15, ALOX5, APEX1, APP, ARG1, AVPR2, BACE1, CA2, CD38, CDK1, COMT, CSNK2A1, CXCR1, CYP19A1, DAPK1, DRD4, EGFR, ESR2, ESRRA, F2, GLO1, GRK2, GSK3B, IGF1R, IKBKB, IL2, INSR, KDR, MAOA, MAPT, MCL1, MET, MMP13, MMP2, MMP3, MMP9, MPG, MPO, NOX4, PARP1, PDE5A, PIK3CA, PIK3CG, PIK3R1, PLA2G1B, PLG, PLK1, PRKACA, PRKCA, PRKCB, PRKCD, PTGS2, SQLE, SYK, TERT, TNF, TTR
Column: 41598_2024_61779_MOESM3_ESM.xlsx-Sheet1-node1

Genes (68): ABCC1, ABCG2, ADORA2A, AKR1C4, AKT1, ALDH2, ALOX15, ALOX5, APEX1, APP, ARG1, BACE1, CA2, CD38, CDK1, COMT, CSNK2A1, CXCR1, CYP19A1, DRD4, EGFR, ESR2, ESRRA, F2, GLO1, GRK2, GRK5, GSK3B, HSD17B1, IGF1R, IKBKB, IL2, INSR, KDR, MAOA, MAPT, MCL1, MET, MMP13, MMP2, MMP3, MMP9, MPG, MPO, NOX4, NQO2, PARP1, PDE5A, PIK3CA, PIK3CG, PIK3R1, PLA2G1B, PLG, PLK1, PRKACA, PRKCA, PRKCB, PRKCD, PRKCE, PTGS2, SLC29A1, SQLE, SYK, TERT, TNF, TTR, TYR, VCP
Column: 41598_2024_61779_MOESM3_ESM.xlsx-Sheet1-node2

Genes (10): AKT1, EGFR, IGF1R, MCL1, MET, MMP2, MMP9, PARP1, PTGS2, TNF
Column: 41598_2024_61779_MOESM8_ESM.csv--Unnamed_1

Paper: PMC11211499
